Paper: PMC6318333
Gene lists read by software from the paper's tables and supplementary files (Rummagene). Names were converted to human gene symbols, whatever the organism studied; row order is not kept.

Column: 41467_2018_Article_7905.nxml--Target
Caption: Table **1**  Summary of chemical probes and their chemotype-matched controls for protein methyltransferases. Related to Fig. 1a–c, Supplementary Figs. 1 and 2WDR5aEEDaEZH2EZH2,H1DOT1LG9a & GLPSUV420H1/2SMYD2SMYD3SETD7Type 1 PRMTsPRMT3PRMT4PRMT4,6PRMT5PRMT7
Genes (11): PRMT5, SMYD2, PRMT3, WDR5, EED, DOT1L, EZH2, SMYD3, SETD7, CARM1, PRMT7

Column: 41467_2018_7905_MOESM3_ESM.xlsx-Chemoproteomics__MS023-Supplementary_Data_1_Label-free_quantification_of_MS023_interactors_in_HEK293_cell_lysate
Caption: used to verify the selectivity of their respective chemical probe for the intended target protein**1**  Supplementary Data 1
Genes (587): RPL36, H1-0, EEF2, HINT1, ENO1, NOLC1, KHDRBS1, SEC24B, RPL31, HSPA4, RPL37A, RPL27, EMG1, RUVBL1, PRKCI, ZNF581, MCM3, ZNF771, CCT8, RPP40, RPS15, HNRNPC, STK10, ZNF589, FN3KRP, CAPZB, TCERG1, RFC2, CHMP2B, NOP2, PIAS1, CBX4, CLASP2, SLX9, IWS1, CCT5, DIAPH1, NTPCR, RPS3A, CCT4, CKB, HOXA10, NUDT21, WBP11, RPL8, KIF22, SERPINE2, TSLIG3B, NSUN4, EPB41, RNMT, RPS19, CFAP20, NUMB, RPL32, NXT2, ZGPAT, PRPF19, SACK1D, C19orf53, GTPBP2, PKN3, TDP2, ACACA, ERH, HNRNPA0, RPL9, INCENP, SF3B2, CC2D1A, RACK1, MRPL14, RPL24, C1QBP, MRPL22, YWHAZ, MRM3, HSPA5, ZNF281, SARNP, SSBP1, CHCHD7, PES1, KLF12, ALDOA, FSAF1, RPL10, TARS2, SRP9, GTPBP10, PTMA, SRP14, CAPZA1, SCAF11, PKM, MARK3, FOXK2, YWHAB, SLK, RPP30, ZNF239, ISG20L2, ZNF787, NFS1, UTP14A, DDX21, UBAP2L, MRPL9, NEK1, JAK1, MRPS12, YBX3, EEF1G, H1-5, THYN1, HLTF, RAMAC, RPS7, MRPL58, GNL3, TEX14, HNRNPH3, RPS27, ATP5PO, H1-10, TSNARE1, ARRDC1, ETF1, NOL7, SIRT6, CEP170, TRMT2A, MTIF3, ZC2HC1A, MRM1, ZNF696, ILF3, TUSC1, CARM1, ZSCAN26, DDX28, MAZ, FBL, PRPF31, ATP5F1A, DDX6, NSUN5, COL14A1, MRPL11, TCOF1, RRP1B, HOXA5, APEX2, ARHGAP19, PTRH1, WARS2, MRPS7, DDX56, BAIAP2L1, SNRPD2, RPS24, SMNDC1, RPL29, DCAF13, CDK5RAP1, RPL15, RPL13, RCC1, THRAP3, ALYREF, FAU, DHX33, HOXB6, MCCC2, SART1, GLYR1, MRPS9, NONO, DHX9, USP21, TXNL4B, KIF2A, PLRG1, ZNF512B, GAPDH, PC, CHCHD1, NSD1, MYBBP1A, ZNF579, NUSAP1, RPS23, GUF1, CPSF6, RBIS, RPL11, MICU1, TBL2, YBX1, RDX, YWHAG, HCFC1, CHMP4B, RPS29, UTP15, PAICS, RPS14, ZNF768, PFN1, RRP7A, H4C1, KPNA2, CCDC86, SETX, PRMT3, MPG, RPS9, CDC5L, IQGAP1, METTL17, POP1, H1-2, POLDIP3, PSRC1, MORF4L2, RRP12, MCCC1, MRPL4, NOP14, PHF6, KIFC1, MRPS2, CHEK1, H1-4, SETD7, TAF15, HOXA4, RPL22L1, MRPL46, EPB41L5, AURKB, CFAP410, CBR1, SUB1, PWP1, HADHB, EWSR1, MRPS11, RECQL4, SNRPA1, PARP2, GTPBP1, RAN, ALKBH5, HSPA8, TDRD7, NUCLEOLIN, ZNF512, RPL19, DNAJB1, DDX52, HNRNPA3, TRMT61B, TBC1D10B, LSM14B, RPL23A, SERBP1, PLCB3, RPL17, PIN4, BUD23, NOM1, PIK3C2A, CIRBP, RSL1D1, FUS, APEX1, EPB41L2, RPL38, PHF8, GTSE1, PDCD2L, SGPL1, RPS19BP1, TUBB, CGGBP1, TRPT1, USP39, ACAT1, RPL35, ABT1, NAP1L1, PPP1R35, RPS18, MTHFD1, EEF1B2, ZNF24, ZFP1, BAZ1A, THAP4, CKAP2, EIF3D, DDX47, CLASP1, RPL27A, RBM14, LANCL2, PKN2, RTCB, PRMT1, MAP7, HNRNPD, THAP11, TAOK2, RPL12, SPHK2, HNRNPU, ALKBH2, MRPL34, OBSL1, EEF1A2, CDX2, ZNF664, LRRC59, SINHCAF, HNRNPM, NSA2, CCDC137, HSPA9, UPF3B, CUL1, SEC24C, JPH1, FAM120B, TUBE1, BUD31, DDX49, TEDC2, ATXN2, CCDC124, DYNC1LI1, NXF1, SMARCA5, ZNF580, TRIM28, HIC2, HSPD1, NUMA1, YARS1, FBXO22, PRMT6, RPSA, RPUSD3, HMMR, MUS81, SHMT2, RPL18A, TFB1M, NOL12, PCCA, RPL21, MRPL55, SEC23B, SEC24A, RPS27A, RPS3, KRT18, METTL15, SUCLG1, ZNF593, YLPM1, NUMBL, POLR1E, RBM42, SP1, DDX55, SRFBP1, ANGEL2, SPTBN2, U2AF2, RPL28, TRMT112, SRM, DIMT1, RPS10, FCF1, CRIPT, L3MBTL3, RPS25, RPL14, DDX1, MARK2, ATP6V1D, TCEANC2, RPL23, KLF16, MRPL16, CCDC59, NACA, PRRC2C, DNAJC9, MAP7D1, HSD17B4, GTF2I, RPS4X, MRPS15, HNRNPAB, FAM32A, DRG1, EME1, SLIT2, MRPS34, RUVBL2, MYCBP, RBM39, RPS15A, SP2, RPL18, BLM, TSR1, MELK, DYNC1I2, RPL7A, TUFM, CC2D1B, SNRPB2, LUC7L2, RPL4, TEDC1, DDX54, HOXB9, UTP11, PCBP1, DUT, HBS1L, UTP18, RTRAF, HSP90AA1, GTF2B, RPS13, FBXL19, NCAPG, NTHL1, TRIM3, RBM26, PRRC2A, TPI1, CENATAC, CAMKV, PPIA, CSNK1E, RPL36A, PRPF6, CAMSAP3, PRC1, RPS16, ZNF22, SEC23A, EIF2S1, EXO1, NFX1, MRPL40, CMAS, PELO, EIF2S2, RCC2, MDH2, GATAD1, RPS8, YY1, SAMD1, ZNHIT6, RNF138, TFAM, MCM5, SNX9, HSP90AB1, MARK1, PNO1, HMGN4, RFC3, ALX4, UTP3, LANCL1, NIFK, CHTOP, VEZF1, HSD17B10, PLCD3, CFL1, GTPBP4, TRMT10C, TMA16, TUBB8, SERF2, PRDX1, ARHGEF2, LARP1, RIF1, ZNF773, HNRNPK, MRPL17, RPS5, USP36, TUBB2A, POLRMT, RPL34, RPS11, LSM14A, GTF2F1, ZNF462, TXN, DEK, RPS20, HOXC4, CCT3, PLEKHO1, SERPINH1, GTPBP6, NUP153, LTV1, SP4, ZNF146, MRPS23, C18orf21, HNRNPA2B1, MRPL30, HP1BP3, FTSJ3, MAP7D3, EDF1, PCCB, RPS2, ANP32A, MAP4, PFDN6, PLK1, CMSS1, TEFM, PPP1CA, ZNF644, ZKSCAN1, C1orf167, RRP36, CACYBP, MRM2, NPM1, PABPN1, FOXK1, SP3, ABCF2, RPL30, MTHFD2, DLG3, PARP1, MRPL50, RPUSD4, NKX2-5, MRPL15, RPS6, MRPL53, RIOK1, RPL22, LIPT2, LDHB, SKP1, PRPSAP1, KIF2C, TSLIG3A, NAP1L4, GATA6, U2AF1, LLGL1, DIDO1, EIF2B1, CAPRIN1, RPL7L1, SENP2, MTRFR, DDX5, USP37, PHGDH, TRPS1, MRPL48, FLNA, DDX17, MRPS28

Column: 41467_2018_7905_MOESM4_ESM.xlsx-Chemoproteomics_A-395-Supplementary_Data_2_Label-free_quantification_of_A-395_interactors_in_G401_cell_lysate
Caption: used to verify the selectivity of their respective chemical probe for the intended target protein11,14,**2**  Supplementary Data 2
Genes (447): HSPA9, RPL13, CCAR2, RPL34, RUVBL1, MTAP, MYH9, CUTA, SNRPA, HSPB1, LRRFIP2, PHB2, PRPF19, SAP30BP, TPM2, PSMC4, PCID2, TFIP11, KARS1, YWHAQ, ACTN1, TJP1, MPRIP, NDUFS1, HDAC6, SLC25A3, HCFC1, RPL7A, PPP1CA, CANX, VDAC1, LDHA, GRWD1, CNOT2, MYO18A, NUP43, PSMB1, SF3B2, YWHAB, DYNC1I2, SUZ12, ACP1, SNRPG, DCTN2, PPP1R12A, PRPF8, KIAA1671, HNRNPA0, FLNB, EIF3G, ERH, EIF3B, EZR, SEC13, ERLIN2, TMPO, P4HA1, DIXDC1, SF3B3, ATP5F1D, NUDT21, EEF2, ILF2, SRP14, FLII, EIF3I, HNRNPA1, PDHA1, PSMC1, HNRNPD, NES, PSMC2, ATP5F1C, SNRPD2, CORO1A, PHF5A, CORO1B, TUBB, CAD, RRBP1, RPS3A, COPA, WDR1, RARS1, NUP98, KRT18, DLG5, HNRNPC, PSMB3, PSMD13, PRPF40A, LZTS2, MTREX, DDX46, RPS18, PSMC6, PPP1CB, RPL32, MRPS28, EIF3J, CGNL1, SQSTM1, EPRS1, RPL23A, PRPF38A, EEF1G, EIF3A, RPLP2, RPS20, MTF2, PNN, HSP90AB1, ACTN3, RPL23, RPL36, HADHB, ACTG1, RPL36AL, H4C1, RPN1, ATAD3B, HADHA, GATD3, PSMB6, PSMA5, LUC7L2, TCP1, KDM1A, ATP5ME, CORO1C, RPS15A, CALR, PSMD1, AIFM1, SNRPA1, GANAB, LMNB1, DYNC1LI1, RPS2, SPECC1L, PSMA1, MRPL17, NEXN, CCT4, SLC25A13, PPP1R18, RPS28, LUC7L3, RSRC2, CFL2, DCTN1, RPL11, DAP3, ENO1, SUMO1, RPS25, YWHAG, PSMC3, LMNA, ATP5PO, ALDOA, CCT2, PPIA, STEEP1, CPSF1, DSP, ATP1A1, RANGAP1, FLNA, DCTN3, U2AF2, EED, LMNB2, DDX5, DLST, ARHGAP11A, RPL27A, SNU13, RRP9, HNRNPK, CCT6A, HDAC1, MT-CO2, MBP, TIMM9, MYH10, VCP, PHGDH, PSMA3, PDHB, CCT7, HNRNPU, SRP9, ACTR1A, RPS9, PRDX1, EEF1B2, PPP1R9B, CDK10, XRCC6, SAMM50, CTTN, CCT3, RAN, EIF3M, RPL8, GH1, SSH1, PCNP, PSMD2, PLP1, CDC73, CLTA, RPL31, RPL6, RPL18A, VIM, ATP5PB, RPS14, ADH5, PDLIM7, PRDX2, NUCLEOLIN, CFL1, CAPZA2, FBXO22, RCC2, YWHAZ, ARL6IP4, XRCC5, GJA1, RPL29, MYL6, RUVBL2, RPL7, SNRPB2, EIF3E, CNOT1, SYNPO, SMC4, PSMA2, MAP4, LDHB, DYNC1H1, RPS12, RPS10, DBN1, PSMD8, BAG6, RPL38, SRRM2, SKP1, IGF2BP1, PSMD6, ARHGEF17, EIF4A3, DYNLT1, ARHGAP10, CGN, CORO2A, HSP90B1, DLD, DARS1, DDX41, SPTBN2, RPS6, ATP5MG, LIMA1, TPM1, FAU, ATP5PF, COPB2, AHNAK, NUP210, SIPA1L1, VDAC2, LGALS1, SF3A1, EFTUD2, RPL14, DHX15, RPL22, PAXBP1, CHCHD3, PFN1, KTN1, FLNC, PKM, SPTAN1, RPL35, COL3A1, SRSF7, RPS23, HDAC10, RPL24, PRPF6, MYL9, PSMB5, ARGLU1, PPIB, HSPA5, PRDX3, ATP5F1A, GAPDH, XPO1, PSMD4, RPS5, RPL18, DDX17, EIF3D, MRPS23, SHROOM3, FASN, STRAP, PSMA4, PSMD11, PSMB4, UBR4, SRSF3, PSMD12, EEF1D, SAP18, STIP1, ENY2, ACTN4, HSP90AA1, CKAP4, OGDH, DHX9, CMBL, TPR, RPS4X, RPL21, U2AF1, IARS1, EIF3F, SUB1, RPS11, ATP5F1B, TKT, CFAP20, STOML2, PPP6C, PHB1, HSPA8, PAICS, RPS19, SMU1, CAPZA1, SPTBN1, TRIOBP, PSMA6, COX4I1, HSPA4, RPL3, EIF3L, PRKDC, CRYAB, DHCR7, DENND2B, SNRNP200, DLAT, TMLHE, PLEC, EPOP, UACA, PCBP1, RPS16, EIF3K, LARS1, PSMD14, RPS3, DYNC1LI2, ATP5PD, CLTC, RPSA, CWC27, SF3B1, RBM25, ADRM1, HNRNPA2B1, CCT8, RAI14, PSMA7, RACK1, RPA1, PHF19, SF3A2, TMOD3, COL1A1, RPS13, HNRNPL, ILF3, EZH2, AEBP2, TPM4, SNRPC, RPS8, LUZP1, SF3A3, NUMA1, LMO7, PAWR, GFAP, RPL9, VARS1, ACTR3, NUP133, IMMT, SORBS2, GCC2, RPL30, H1-5, CPSF2, CCT5, PSMD7, SNRNP70, CAPZB, HSPD1, PSMD3, RPL15, PPP1CC, RANBP2, MRPL19, BAG2, TUBA1C, MACF1, AIMP2, TP53BP1, CCNQ, MFAP1, TPRN, RPS7, RBM39, RPL28, KPNA2, SNRPD1, PSMC5, RPL12, SRSF2, UQCRC1, SRSF1, PUF60, SVIL, KPNB1, CLTB, MYO1C

Column: 41467_2018_7905_MOESM5_ESM.xlsx-Chemoproteomics_SGC0946-Supplementary_Data_3_Label-free_quantification_of_SGC0946_interactors_in_Jurkat_cell_lysate
Caption: chemical probes represents a powerful approach to investigate the molecular target profile of chemical probes**3**  Supplementary Data 3
Genes (701): THYN1, IDH2, CBX4, IQGAP1, CACYBP, PLCD3, TGM3, USP36, KIF14, PRKCI, PTMA, DDX27, RBM42, LSM14B, ATP5F1A, MPHOSPH10, DDX49, LDHB, SCFD1, HSP90AB1, KIF2A, UTP15, CORO1A, TRMT61B, RPS6KB2, RPL11, ATP5F1C, SNRPD3, KIF18A, MAGT1, GSK3B, URGCP, CDK1, RFC3, ZFC3H1, RASAL3, PHB1, CDC5L, DHX9, RNMT, RPL6, PHB2, SMC6, GNAQ, CERK, RPL35, LTV1, SSX2IP, MYO7B, MARK3, ATAD3A, CC2D1A, TMEM33, RB1, NOLC1, ZGPAT, NUSAP1, RIOX2, MORF4L2, NSUN4, SKA3, HSPE1, PATZ1, RPL7A, GTF3C1, HINT2, TRIM14, GCAT, MAP4K1, RUVBL2, POLB, DCAF13, TEFM, SEH1L, PLEKHA2, ALKBH2, DRG1, GDI2, PSMC3IP, RFWD3, YBX1, NACA, KIFC1, DEK, PPIB, PARP1, WASHC4, ABT1, MAP7D1, TXLNA, UHRF1, YWHAQ, UTP3, RPS8, DDX6, MAK16, NME4, IQGAP2, SART1, USF2, GTPBP10, MLYCD, CHAMP1, GTPBP6, POGZ, GTF3C5, GTF2F1, CARMIL2, EBNA1BP2, IQSEC1, PHF6, HMMR, NCKAP1, DDX60, RRP12, DNTT, ATP5F1B, YWHAE, FUS, NOP14, RPL28, FAM120A, KIF4A, WDR6, YTHDC2, PKN1, DMXL1, MAPK7, RUBCN, SRSF2, ZC3HAV1, RBMX2, CMAS, RPS4Y1, CFL1, PFN1, GAPDH, RPL10A, RPL38, MPG, RRP1B, SRP72, TFB1M, EEF2, DGKZ, HNRNPH1, SNX9, FABP5, CAPRIN1, SAMD1, RUVBL1, RBM28, SMARCAL1, VPS4A, ELOC, S100A8, BOD1L1, DIAPH1, YWHAG, G6PD, SSR4, RBM39, TYW3, EPB41L5, RAD17, HSPD1, CAPN1, USP39, NF2, RPS23, PRKAG1, DDX54, RFX1, DOCK2, TPI1, TUT7, APEX1, PDCD2L, PLK1, RPS15A, ARG1, RTRAF, ATP5PB, CALML5, WDR12, SBNO1, IMP3, PSME1, AGTPBP1, CCT4, CDSN, RPS7, PRPF31, LSM12, MYH10, FTSJ3, IDH3B, HSPA8, RPL7L1, NOP2, PGD, ZKSCAN1, SLC25A1, SLC25A6, HSD17B10, SDHA, EPB41L2, RPS14, LUC7L2, PWP1, ZMYND8, ATXN2, SLIT1, MRPL45, CCDC9, CEP78, RFC1, RPS3A, NXF1, TUBE1, DCD, RPS29, CTSD, CDK12, METTL15, TASOR, NAT10, CHMP4B, SF3B1, RBM12B, SLC25A3, TCP1, MYH9, MOGS, TAMM41, RPS15, CCDC59, DSP, VWA8, POLRMT, PRDX2, PRPF6, NMT1, MAP4K2, ATP6V1D, SEC24C, TUBB, CPSF7, EPB41, TSC1, SKA2, LMNB1, NSUN5, HNRNPA0, RNF138, CDC27, SMARCC1, ETF1, BOP1, GAR1, CAD, RPL30, RABGGTB, DDX1, ZNHIT6, MTPAP, TAOK1, LUC7L, ZKSCAN8, TYK2, FN3KRP, NPAT, STX5, ZBED4, PTBP1, ZNF316, FAM111A, MATR3, JAK1, USF1, HEXIM1, HINT1, ACYP2, RFX3, TKT, STK3, ALDH18A1, WDR1, RPN1, EFTUD2, SUB1, MRPS30, PRDX1, STK10, DDX10, SRP68, ZNF24, NOP56, MTHFD1, DOT1L, AP3B1, SUPT5H, CC2D1B, UGGT1, RPL8, ACAD9, NUDT21, GTPBP1, SLK, ATP5MG, PRKAA1, TP53RK, NASP, EDC4, TGM1, JRK, WASF2, BRD2, TPM4, DDX17, CAPZA1, ATP5PF, RPL31, UBA1, H1-3, MSN, PHGDH, MORF4L1, PKM, RPL37A, DHCR7, EIF2S2, YBX3, SLTM, GNL2, MRPS7, BRI3BP, ARHGEF2, MTMR1, PQBP1, EZR, PITPNM2, SNRPE, LANCL1, U2AF1, KDM1A, RPS6, DDX31, SFPQ, NCAPG, JPH1, MAP1A, HNRNPU, TJP3, AP2M1, UTP14A, PELI2, BLM, RPS24, PSMB10, PNO1, WASHC5, ATP5PO, GTF3C4, MYL6, CAPZB, HNRNPK, MIF, RIOK1, MRPS2, PARD6B, MTIF3, RPL22, LCP1, EIF6, CLTC, H4C1, DGKA, TAOK3, TENT2, IMMT, SDAD1, MDH2, ENO1, RTCB, LSM14A, MARK2, LARP1, TRIM28, HDGF, IMP4, DNAJA2, NAA30, TSLIG3B, SP3, SYTL1, ALYREF, GTF2H4, PKN2, FECH, RBM15, PHC1, PRRC2A, ZBTB21, HSP90AA1, RPS3, TFAM, IKZF1, HNRNPA2B1, PDCD6, SEC23B, FSD1, PSMC5, TRMT2A, EIF3D, RPS9, CFAP20, MTHFD2, PPIA, U2AF2, RFC5, SP1, DDX55, SPTAN1, CEP135, HSD17B4, HCFC1, HP1BP3, PRKCQ, CHTOP, RPS19, TEDC2, FOXK2, KHDRBS1, TECR, CMSS1, PRKCH, NEK1, ZC3H13, DHX33, DDOST, TCEANC2, LANCL2, DSC1, SRP14, DDX50, HADHB, YWHAB, CAPZA2, EED, LDHA, GTF2E2, RPL18A, PLRG1, ZNF219, CYFIP2, PES1, MIOS, TSR1, ESYT2, ARPC3, RCC2, RPL27, CDK13, GTPBP4, NCKAP1L, EIF4E, RPL36A, DDB1, ZNF592, FIP1L1, CCT2, BTF3, HLTF, SLC25A5, KPRP, GGH, NOP9, STT3B, BRK1, INPP4A, FMNL1, EHBP1, RPS10, SBF1, TXNRD1, RPL29, SLC3A2, WBP11, DDX18, PXK, TDP2, DIP2B, CPSF6, ASF1A, SNRPA, SMC2, SATB1, HSPA5, IGLL1, SKP1, JUP, CFAP410, GRK3, ERCC3, SNRPD2, STK4, ECI2, GTF2I, H1-10, RPS25, PSMC2, LETMD1, SUPT4H1, ATP2A2, RPGRIP1L, SPOUT1, ERCC5, RPL17, HBS1L, ZNF787, EIF2S1, OSBPL3, PPIL4, PRRC2C, RAN, SPHK2, DYNC1H1, RPL24, MAX, POGK, DDX52, DPM1, RBM23, PTRH1, CTSG, PPP2R1A, SPTBN1, MCM5, ZNF512, MAP4K5, RPS18, SEC23A, DDX24, FBL, MICU1, SH2D1A, RFC2, SARNP, RPS20, SEC24B, LAS1L, DUS3L, DIDO1, CORO1C, GSR, TCERG1, KLF16, MRPL11, RPS11, RPUSD3, SS18L2, TAL1, PSD4, PCBP1, MRPS9, RPL4, GATD3, EMG1, DHX40, TCF7, LIN7C, LRRC59, SURF6, ZBED3, LUC7L3, BTF3L4, IWS1, CALR, WDR76, YLPM1, NUDT16L1, RASSF2, HSPA9, FAM120B, PAICS, SETMAR, MYBBP1A, RPL23A, ATP5ME, DUT, RAMAC, COPA, MRPL46, VDAC2, NACC1, RFC4, CAND1, TBC1D10B, ATP6V1F, OSBPL7, PI4KB, ABI1, RBM14, HNRNPA1, SMC4, ZFP91, RALY, AP2A1, RPP40, H1-5, TRIM3, NOM1, ACOT7, GSTP1, RASSF1, TRIM5, TMA16, CDC37, PTAR1, METTL17, RPS13, FAU, CDC40, FOXK1, WRNIP1, LRBA, YY1AP1, SRP9, SLC25A10, TRIM56, POLR1E, DDX21, PCNA, CHMP5, RIOK2, RPS5, SSBP1, MCM3, HNRNPM, RBM15B, ITK, EIF2B1, ATF6, SRFBP1, MRPL22, ZNF579, TBL2, DDX47, ALDOA, PGK1, MUS81, DAP3, DDX5, PC, DPY30, POLK, H1-2, YTHDC1, SMNDC1, RPS4X, PPIG, CCT8, NIFK, GTF3C2, DIMT1, SHMT2, RBM27, WDR44, SETDB1, DECR2, KIF2C, OSBPL8, FAM111B, ERI1, WDR89, SGPL1, ECH1, RPL23, ACBD7, GTF2B, NTPCR, DSG1, RPL27A, MRPS23, RPL9, ATP5PD, RPIA, SEC24A, GRK6, TRPT1, AP1M1, RPS2, KIF22, COXFA4, RPL13, TAOK2, SLC25A11, HYOU1, DNAJC9, MRM1
